Paper: PMC12699116
Gene lists read by software from the paper's tables and supplementary files (Rummagene). Names were converted to human gene symbols, whatever the organism studied; row order is not kept.

Column: EVJ-58-6.nxml-TABLE_2-Gene
Genes (5): COL24A1, COL27A1, COL3A1, COL5A1, COL5A2

Column: EVJ-58-6.nxml-TABLE_3-Gene_protein_a
Genes (24): AOAH, BGLAP, CLCA4, COL24A1, COL27A1, COL3A1, COL5A1, COL5A2, CRCP, FRZB, GALNT13, HYAL1, IHH, IL6, LAMB1, LGALS3, MATN1, NCDN, PTH2R, SGK1, TBC1D22A, TLK2, UGDH, XIRP2
